Paper: PMC12056185
Source: Rummagene, which extracts columns of genes from supplementary tables. Genes are given as human symbols even where the study used another organism, and not in the table's order.

Column: 41419_2025_7692_MOESM3_ESM.docx-0-Tag
Genes (10): TFRC, SLC39A14, SLC39A8, HMOX1, PRNP, GCLC, CYBB, SLC7A11, CP, SLC3A2
